Paper: PMC3018746
Source: Rummagene, which extracts columns of genes from supplementary tables. Genes are given as human symbols even where the study used another organism, and not in the table's order.

Column: v1.xml-Table_1-Gene; v1.xml-Table_6-Unnamed_0
Genes (18): ABCC9, ACTC1, ACTN2, CSRP3, CTF1, DES, EMD, LDB3, LMNA, MYBPC3, MYH7, PLN, SGCD, TCAP, TNNI3, TNNT2, TPM1, VCL

Column: v1.xml-Table_4-Unnamed_0
Genes (5): ACTN2, MYBPC3, MYH7, TNNI3, TNNT2

Column: v1.xml-Table_5-Gene
Genes (7): ABCC9, ACTN2, CSRP3, DES, EMD, SGCD, VCL
